Paper: PMC7379893
Source: Rummagene, which extracts columns of genes from supplementary tables. Genes are given as human symbols even where the study used another organism, and not in the table's order.

Column: Table_1.XLSX-Sheet1-Unnamed_2
Caption: focused on the 776 genes related to inherited ocular disorders for the variant analysis (**Table S1**)  Click here for additional data file
Genes (775): ABCA1, ABCA4, ABCB6, ABCC6, ABHD12, ABHD5, ACO2, ACOX1, ACTA2, ACTB, ACTG1, ADAM9, ADAMTS10, ADAMTS17, ADAMTS18, ADAMTSL4, ADGRV1, AFF4, AGA, AGBL1, AGBL5, AGK, AGPS, AGXT, AHI1, AIPL1, AIRE, AKT1, ALDH18A1, ALDH1A3, ALDH3A2, ALDH6A1, ALG2, ALG3, ALMS1, ALX3, AMACR, ANKLE2, ANTXR1, AP1S1, AP3B1, APOA1, APOB, APOC2, ARL13B, ARL2BP, ARL6, ARSB, ARSL, ASB10, ASPH, ATF6, ATM, ATOH7, ATP13A2, ATP1A3, ATP7B, B3GALNT2, B3GAT3, B3GLCT, B4GAT1, B9D1, BAP1, BBIP1, BBS1, BBS10, BBS12, BBS2, BBS4, BBS5, BBS7, BBS9, BCOR, BCS1L, BEST1, BFSP1, BFSP2, BLOC1S3, BLOC1S6, BMP4, BTD, BTK, BUB1B, C12orf57, C1QTNF5, CA4, CABP4, CACNA1F, CACNA2D4, CANT1, CAPN5, CAV1, CBS, CC2D2A, CCBE1, CD19, CD79B, CDH23, CDH3, CDHR1, CEP104, CEP164, CEP290, CEP41, CERKL, CFAP418, CFH, CHD7, CHM, CHMP4B, CHN1, CHRDL1, CHST14, CHST6, CIB2, CLDN19, CLN3, CLN5, CLN6, CLN8, CLPB, CLRN1, CNGA1, CNGA3, CNGB1, CNGB3, CNNM4, CNTN1, CNTNAP2, COA5, COA8, COL11A1, COL11A2, COL17A1, COL18A1, COL2A1, COL3A1, COL4A1, COL4A3, COL4A4, COL4A5, COL5A1, COL7A1, COL8A2, COL9A1, COL9A2, COX10, COX14, COX15, COX20, COX6B1, CP, CPLANE1, CPT2, CRB1, CREBBP, CRPPA, CRX, CRYAA, CRYAB, CRYBA1, CRYBA2, CRYBA4, CRYBB1, CRYBB2, CRYBB3, CRYGB, CRYGC, CRYGD, CRYGS, CSPP1, CTC1, CTDP1, CTNNA1, CTNNB1, CTNS, CTSA, CTSD, CTSF, CYP1B1, CYP27A1, CYP4V2, DAG1, DCN, DDB2, DGUOK, DHCR7, DHDDS, DKC1, DNA2, DNAJC5, DOCK6, DPAGT1, DPM1, DPP6, DRAM2, DST, DTHD1, DTNBP1, EBP, EDA, EDN3, EDNRB, EFEMP1, ELOVL4, ELP1, ELP4, EMC1, ENTPD1, EPG5, EPHA2, ERBB3, ERCC1, ERCC2, ERCC3, ERCC5, ERCC6, ERCC8, ESCO2, ETFA, ETFB, ETFDH, EXOSC3, EYA1, EYS, FAM111A, FAM111B, FAM161A, FAR1, FASTKD2, FBN1, FBN2, FBXL4, FGF10, FGF23, FGF5, FGFR1, FGFR2, FGFR3, FIG4, FKRP, FKTN, FLNA, FLNB, FLVCR1, FLVCR2, FOXC1, FOXC2, FOXE3, FOXL2, FOXRED1, FRAS1, FREM2, FRMD7, FSCN2, FTL, FYCO1, FZD4, G6PC1, GALK1, GALNS, GALNT3, GALT, GBA2, GCM2, GCNT2, GDF3, GDF6, GFER, GGCX, GJA1, GJA3, GJA8, GJB2, GJB6, GLA, GLB1, GLIS3, GMPPB, GNAS, GNAT1, GNAT2, GNB3, GNPAT, GNPTAB, GNPTG, GPIHBP1, GPR143, GPR179, GRIP1, GRK1, GRM6, GRN, GSN, GSS, GTF2H5, GUCA1A, GUCA1B, GUCY2D, GUSB, HADHA, HADHB, HARS1, HBB, HCCS, HERC2, HESX1, HGSNAT, HK1, HMGB3, HMX1, HNRNPDL, HPS1, HPS3, HPS4, HPS5, HPS6, HSD11B2, HSD17B10, HSD17B4, HSF4, HSPG2, HYCC1, IARS2, ICOS, IDH3B, IDS, IDUA, IFIH1, IFT122, IFT140, IFT172, IFT27, IFT43, IFT54, IGBP1, IGFBP7, IGSF3, IMPDH1, IMPG1, IMPG2, INPP5E, INVS, IQCB1, ITGA2, ITM2B, ITPR1, JAG1, JAM3, KANSL1, KATNIP, KCNH1, KCNJ10, KCNJ13, KCNMB1, KCNV2, KCTD1, KERA, KIAA0586, KIF11, KIF7, KIFBP, KIT, KIZ, KL, KLHL7, KRAS, KRIT1, KRT12, KRT3, LAMA1, LAMB2, LARGE1, LCA5, LCAT, LDLRAP1, LEMD2, LIFR, LIM2, LMNA, LMX1B, LONP1, LOXHD1, LOXL1, LPL, LRAT, LRBA, LRIT3, LRMDA, LRP2, LRP5, LRPAP1, LSS, LTBP2, LYST, LZTFL1, MAB21L2, MAF, MAG, MAK, MAN2B1, MAP2K2, MAPRE2, MASP1, MBTPS2, MCOLN1, MED25, MERTK, MFN2, MFRP, MFSD8, MIP, MITF, MKKS, MKS1, MMACHC, MMP14, MMP19, MMP2, MPV17, MPZ, MSMO1, MSTN, MTTP, MVK, MYH11, MYH9, MYLK, MYO5A, MYO7A, MYOC, NAA10, NBAS, NDP, NDUFA10, NDUFA12, NDUFA2, NDUFA9, NDUFAF2, NDUFAF6, NDUFS3, NDUFS4, NDUFS7, NDUFS8, NEK2, NEU1, NF1, NF2, NHS, NIPBL, NLRC4, NLRP1, NLRP12, NLRP3, NMNAT1, NOD2, NOTCH2, NOTCH3, NPHP1, NPHP3, NPHP4, NR2E3, NR2F1, NRL, NTF4, NTRK1, NYX, OAT, OCA2, OCLN, OCRL, OFD1, OPA1, OPA3, OPN1LW, OPN1SW, OPTN, OSMR, OTX2, P3H2, PAH, PANK2, PAX2, PAX3, PAX6, PCARE, PCDH15, PCSK9, PCYT1A, PDE4D, PDE6A, PDE6B, PDE6C, PDE6D, PDE6G, PDE6H, PDZD7, PET100, PEX1, PEX10, PEX11B, PEX12, PEX13, PEX14, PEX16, PEX19, PEX2, PEX26, PEX3, PEX5, PEX6, PEX7, PGK1, PHGDH, PHYH, PIEZO2, PIGL, PIK3CA, PIK3R1, PIKFYVE, PITPNM3, PITX2, PITX3, PLA2G5, PLCG2, PLEC, PLG, PLK4, PLOD1, PLOD3, PMM2, PNPLA6, POC1B, POGZ, POLG, POLG2, POLH, POMGNT1, POMGNT2, POMK, POMT1, POMT2, PORCN, PPT1, PQBP1, PRCD, PRDM12, PRDM5, PRIMPOL, PRKAR1A, PRKG1, PROM1, PRPF3, PRPF31, PRPF4, PRPF6, PRPF8, PRPH2, PRSS56, PSMB8, PTCH1, PTEN, PTH, PTH1R, PXDN, PYCR1, RAB18, RAB23, RAB27A, RAB28, RAB3GAP1, RAB3GAP2, RAG1, RAG2, RAI1, RARB, RAX, RAX2, RB1, RBP3, RBP4, RD3, RDH11, RDH12, RDH5, RECQL4, RGR, RGS9, RGS9BP, RHO, RIGI, RIMS1, RIPK4, RLBP1, RNASEH1, RNF113A, RNF216, ROM1, RP1, RP1L1, RP2, RP9, RPE65, RPGR, RPGRIP1, RPGRIP1L, RRM2B, RS1, RTN4IP1, RXYLT1, SACS, SAG, SALL1, SALL2, SALL4, SAMD9, SBF2, SC5D, SCARF2, SCO2, SDCCAG8, SDHA, SDHAF1, SDHD, SEC23A, SEMA3E, SEMA4A, SH3PXD2B, SHH, SIL1, SIPA1L3, SIX6, SLC16A12, SLC19A2, SLC24A1, SLC24A5, SLC25A15, SLC25A4, SLC25A46, SLC2A1, SLC2A10, SLC33A1, SLC37A4, SLC38A8, SLC39A5, SLC45A2, SLC4A11, SLC4A4, SLC7A14, SMAD3, SMARCAL1, SMOC1, SNAI2, SNRNP200, SOD1, SOS1, SOX10, SOX2, SPATA7, SPG11, SPINT2, SPRTN, SRD5A3, STIM1, STRA6, STS, SUMF1, SURF1, TACO1, TACSTD2, TAT, TBC1D20, TBC1D24, TBK1, TBX1, TBX15, TCF4, TCTN1, TCTN2, TCTN3, TDRD7, TEAD1, TEK, TENM3, TFAP2A, TGFB2, TGFB3, TGFBI, TGFBR1, TGFBR2, TIMM8A, TIMP3, TINF2, TK2, TMEM126A, TMEM138, TMEM216, TMEM231, TMEM237, TMEM67, TMEM70, TMEM98, TNFRSF11B, TNFRSF13B, TOPORS, TP53, TP63, TPP1, TRAPPC11, TRAPPC2, TREX1, TRIM32, TRIM37, TRNT1, TRPM1, TRPV3, TSC1, TSC2, TSPAN12, TTC21B, TTC8, TTLL5, TTPA, TUB, TUBB, TUBG1, TUBGCP4, TUBGCP6, TULP1, TYR, TYRP1, UBE3A, UBE3B, UBIAD1, UCHL1, UNC119, UNC45B, UROC1, UROS, USB1, USH1C, USH1G, USH2A, VCAN, VHL, VIM, VLDLR, VPS13B, VSX1, VSX2, WDPCP, WDR19, WDR36, WDR73, WFS1, WHRN, WNT3, WRN, WWOX, XPA, XPC, XRCC4, XYLT2, YAP1, ZBTB20, ZEB1, ZEB2, ZFYVE26, ZNF335, ZNF408, ZNF423, ZNF469, ZNF513, ZNF644, ZSWIM6
